Paper: PMC8159740 (part 2 of 6)
Source: Rummagene, which extracts columns of genes from supplementary tables. Genes are given as human symbols even where the study used another organism, and not in the table's order.

Column: 41380_2019_563_MOESM17_ESM.xlsx-Sheet1-Unnamed_6
Caption: all identified mutated genes in the four brain areas with cytoskeletal genes (Tables S3–S6a,b **S8a**)  Supplemental Table S8b
Genes (836): KCND3 RAMP1 BKGD COX6B1 ADPRHL1 NAPA UAP1 CHMP2B SPP1 BRWD3 TMEM50B DDX3X BPNT2 PCDHGA3 ANO10 ADAR IER3 CAMTA2 DHRS12 NDUFS7 PNMA1 RGS3 DDX19A FAM193B SIDT1 ZGPAT EDC3 TRPV2 FHIP1B EMP1 SMC5 FIBIN YIPF1 GSTO1 GALK2 MAGEE2 NPL LAMA1 NDUFA13 INPP5F HADHB TSPAN7 DCLK1 SLC7A2 SNX9 DARS2 CDK19 UQCC5 OR2AK2 VPS9D1 LDB1 CASP6 CALHM6 TMEM130 ZNF764 WSB1 HMGN2 NPNT CD38 BRAF FBXO4 SEMA6A PABPC4 CNTNAP2 KCNK1 PUF60 PDIA5 NBPF1 GPN2 PCID2 CHSY3 CCDC86 BTD EPOR ENTPD5 MLF2 FAM171A1 MTCL2 EIF3B FBLL1 PRR12 PVRIG API5 ZNF525 GSTP1 HTRA1 FBXL3 MED25 TANC2 SGPP2 PDXDC1 HMGA1 SLIT1 MFF PTAR1 DDX27 ASCC2 SLF2 GLA OPN3 ELP4 CUZD1 AGER NDUFB10 KCNIP4 EIF4A3 BRINP1 PTPRU THBS1 SALL1 RBFOX2 FAM50B ARHGEF28 RAB5B VPS52 DCK GLDN SLCO1C1 MET GNG10 ZNF408 DAB2 MED30 EIF4E SMC4 KLHL23 RABGEF1 ZFP36L2 PGBD2 GGA3 FAH DPM1 ST3GAL2 IRF2BP2 CPLX3 MTHFSD SGMS1 SCNN1D PAQR8 C11orf24 CHST2 SLC10A7 DAGLA LAMC1 CRTC2 DVL3 DTWD1 STX12 ARHGAP33 NCLN EXTL1 ASRGL1 RPS6KA5 HMBOX1 CELF5 PRUNE1 STH CCDC62 CACNA2D2 WDR3 BCOR GABPB1 RTL8B UBA1 USP46 KBTBD2 PRKN TRAF6 NPDC1 ATP13A4 LYL1 MRPS31 FXYD7 ARHGEF37 ARHGAP31 CHPF2 FOXK2 LRCH4 NPHP3 MAP3K3 RPL4 RPUSD2 GTF2IRD1 GADD45G RPL26L1 COPG2 CSNK2A1 TMTC4 LPCAT3 FGF2 FAM199X CLEC14A RGP1 IFTAP TBC1D2B GPATCH1 LRRC37A2 UNC13C PGGT1B CEPT1 CAMK2A ZNF570 ADRB1 SLC32A1 CYREN PRKD3 C19orf44 MOCS1 UBE2N FTSJ1 EHD4 SLBP ARHGAP23 MAPKAP1 HSD17B3 BTG3 MED22 SLC60A1 PSMD12 PPP3R1 FGFR1 HERC4 MFSD2A C22orf23 PSIP1 NSL1 GIMAP6 P2RX7 TMEM178A FNDC4 COLGALT2 ANKRD13B ZNF519 GOLGA6L10 GSAP EPHA3 RAP1B ADHFE1 ZNF322 GPR143 RIOX1 IPO8 LMBRD2 MGAT2 ZNF829 ASH2L ZNF473 EIF2D GABBR2 SOX9 MRPL4 ZNF724 ZNF586 TPRG1L ASCL1 JADE2 GBP3 COX4I1 SRGAP3 RALB ZBTB41 PIWIL4 TPST1 SERPINA3 PLCD1 DDX41 SGSH NUMB GALNT14 TBL3 POMT1 YIPF5 SCYL2 TOP6BL ZNF625 CHMP6 PTPRG AASDHPPT TNFRSF11B IGFBP5 OSGIN2 MEN1 OGA NME4 STX2 RFWD3 RIN3 NELL2 AMIGO2 POPDC1 CREG1 KDM2B ZXDB TRIM13 NSMCE2 HECTD2 NDUFAF3 SERPING1 RING1 SLC6A11 ACIN1 TMEM176B METTL15 PPFIA2 NTRK3 CFAP36 CHCHD3 CD83 LDLR IFNGR1 FAHD2A CSRNP1 SERPINH1 SMN1 ANAPC5 LYSET ZNF470 ZIC1 ZMIZ2 ZNF267 ACLY EXD2 BMAL1 GALC VEGFA TBC1D12 METTL21A C1QC RECK TEX2 PLXDC2 TBC1D10B MRPL17 PEX6 DIPK1B SMOC2 CRYZ IL32 GADD45A TEPSIN ICAM5 RSAD2 SPTY2D1 RAB2B CSMD3 UTP14A MAU2 ELOB ATAD2B MTMR6 DDOST SLC39A11 CHMP2A P2RX5 OCA2 BEND6 ARIH1 DENND1C ODR4 PSMA7 ABHD2 ZNF239 NSUN5 ITGA2 PACC1 NOTCH2 FDX1 TBL2 TAB1 COL11A2 ZNF587B TMX2 RGL4 PAPLN SERPINB1 CRTC1 NUDT16 TMEM268 SLC25A38 MAP2K7 RASGEF1B ZNF671 MSANTD2 UNC13D C5orf15 SCG3 RBP4 GPR18 EHBP1L1 PHLDB3 CCS RABEPK ENTPD1 INTS1 ZNF219 HCN2 ZNF234 MBOAT7 MAPK4 COP1 COPS3 COPZ2 TRMT2B ATP6V0A1 SCO1 PRAG1 DDX42 CA2 CACNA1E STN1 TICAM1 NFATC4 RMP64 CCDC74A SETDB1 ZNF365 SOX12 RIOK3 AKIRIN1 DNA2 CNIH3 SLC44A1 ADAMTS9 TRAPPC2L TRIM3 RARG MAP4K2 SC5D KYAT3 PAK3 ELOVL4 BACH1 MICU3 ARRB1 CELSR3 PPP1CB IGFBP7 BLTP3A ZNF69 PLAC9 SPNS2 ZNF407 WDCP VPS26B ANO8 H2BC5 UBA3 LRFN4 SLC5A3 SLC9A1 CD99L2 SLC7A8 COG2 JDP2 AIFM2 RASSF4 ARHGEF17 RPA3 ENO1 APBB2 SOD1 CTRL FGF12 FTH1 EXT2 TOM1L1 PTEN ST7 MKNK2 LRRC4B PORCN PDE8B ZNF736 FBXO8 VPS50 ATP8B4 HNRNPH2 ERMARD SLC30A7 FAM114A2 URB2 CHFR CBR3 XKR9 TTI1 SMG8 COQ4 PTDSS1 LIN7B NDUFA10 GMEB1 PAF1 ADM HNMT WDR89 SMIM29 POLR1C AGPS SRRM3 ZBTB17 LMAN2L FAM187A MRPL10 RCE1 ATP9A ADORA1 PCDH1 ERLEC1 RGL1 BGN CDR2L FZD9 IQCE TENM2 CREBRF SUPT3H STAT4 STARD10 FBXL14 SLC10A3 L3MBTL3 SLC35H1 PFDN6 RIMBP2 SGSM2 ZNF594 PCDHGA12 PEA15 SCARB1 TM9SF4 ERRFI1 PTTG1IP ATF1 ATAD2 MLXIP NOVA1 NR2C2AP LAPTM4B ICMT NLRX1 ACSL6 NEU4 CCNI SETD4 HMOX2 PCDHB9 FUBP3 MMRN2 L3MBTL1 LUC7L2 RNF31 ANKH ZNF461 MAT2A ELOVL7 RPS4X IL4R KCNH3 HDAC11 TTC23 INPP1 SLC12A4 SPOP NTSR2 VSTM2L KAT6A MBTPS2 TIMP2 CPE CPNE7 PIEZO1 SETX MTMR2 ABHD18 ZNF124 OTUD7B LRRC27 RAI2 CTIF MBD1 MIMS1 RAB35 PTP4A2 ZNF230 RABEP2 TYMP HK1 TSNAXIP1 RTCA CTNND2 RNF168 URI1 LAMB2 UNC13B ZNF517 ZNF135 RSBN1 IRF2BP1 CASTOR1 ALG10B HIBADH SDC3 FKBP9 KIAA1958 AP2A1 PARP9 SMIM10L1 VARS1 NDUFAF1 PLIN1 RELCH CHMP3 HSPG2 S100PBP SLC4A2 CISD2 DENND5A COL4A5 PREX2 METTL25B VSTM2A CERS4 EEF1B2 KLHL8 AHCYL2 FAM50A ATIC MRS2 NDUFS4 THBS4 RPS6KA6 VTA1 AAR2 ZC3H7B RBM4B NFATC3 KDM5C SLC35B2 OTOGL SLC19A2 MMD2 GRIPAP1 RFX4 GYG1 B3GAT1 FAM76A EIF4ENIF1 ZNF587 SLC35F1 NAB2 TBC1D10A ZNF709 SLC17A7 FAM167A BASP1 TRAF2 TMEM8B GDA ZNF75D APOLD1 DCBLD1 ASPNAT NUP133 ZNF616 ZNF552 SRSF6 ALG1 SP110 JAZF1 ZNF565 NAGK ALDH8A1 YJU2B MGST2 MIEN1 SLC6A17 HMGN3 SP2 TXNIP MRPL58 ITGAX LRRC8A TRIM47 UTP3 KIAA2013 HSD11B1L SETD1B QTRT1 HHIP MRPL53 YARS2 ACADM RAP1GDS1 SHC3 PHF19 LYRM7 RNF167 ADAP2 NSF FADS1 GTF2H2C CNPPD1 ZNF549 LTA4H GRAMD1A LPAR5 PLD2 UNK SNRPC RPL10A TBC1D13 NPTX2 TARS3 KCTD5 BCL9 HEG1 ZNF491 CAMKK1 SEC16B GPR137B TPD52 CRYL1 ANKRD16 MAN1A1 CAT C1QTNF3 STOX2 B3GALT2 PI4K2B ZNF75A PPM1M CCKBR CDS1 PDE4A DKC1 NDUFV3 TAPBP RNF180 CD4 TRIM22 NTHL1 REPIN1 OPALIN DDX54 ACADSB DPY19L1 FKTN JMJD6 ZBED4 POLR2J3 SMPD1 VDAC1 CADM1 GTF2H4 TAS2R4 NAT9 EXOSC2 ARF6 NPIPB5 CELF3 KLHL5 MYEF2 SLC25A42 C21orf91 FBLN5 GRM1 PACS2 SHD EMSY COL26A1 ZSCAN9 ZBTB18 ZDHHC5 CBR1 SMYD4 EBF4 NCOA3 TMEM132C EIF3I PUM3 HSPA1L GOLGA6L9 MRTFA ZC3H4 CANX AREL1 KIF19 KMT2B FAF2 PRR36 GAL3ST4 ZNF107 AGGF1 EIF4G1 ADAP1 C11orf58 TMEM64 WLS RFC5 ABCG1 YTHDF1 CASP2 ATP5PF ACVR1B SIN3B CD2BP2 ISLR2 SLC39A6 GPR83 MTX2 NPAS3 ARMCX6 AQR TRIM52 PLCG1 DNAJB14 ENTREP3 RHBDL3 EIF4A1 DUSP6 CYP1B1 IP6K1 LYAR SEC14L5 JRK CPNE4 SH3GL2 CANT1 RFX5 GRK2 PAK1IP1 ZMYM3 MPND CSTPP1 GRID1 FAM171A2

Column: 41380_2019_563_MOESM18_ESM.xlsx-Sheet1-Shared_disease-driving_genes_mutations_with_Autism_ASD_and_ID; 41380_2019_563_MOESM11_ESM.xlsx-AD_AD_Control-gene; 41380_2019_563_MOESM15_ESM.xlsx-Sheet1-Autism_ASD_ID_cytoskeleton_disease-driving_genes_are_mutated_in_the_olfactory_bulb_of_elderly_tauopathy_controls_and_AD_subjects
Caption: database (https://gene.sfari.org/database/human-gene/) and ID database (http://www.ccgenomics.cn/IDGenetics/gene.php?dataset=IDGD_gene_detail) identified unique and shared mutated gene mutations (Tables **S9**)  Supplemental Table S9
Genes (342): ZC3H15 RABL6 IFT74 ADNP ACOT13 PODXL2 PEG3 NAA15 HLA-A TRIM9 SECISBP2L RBM26 STAT2 DNAJB4 SRSF5 TP53BP1 TRIO NSMF MAP1A RRAGD RAPGEF6 ACADVL SLC1A2 CEP104 AP2B1 TPR NR2F1 ATN1 SYF2 CDC42BPA ZHX3 GCC2 TPM3 SNX14 SIPA1L1 RPAP3 CCNL1 SLC30A9 MED13 TAGLN3 RASGRF1 CPLANE1 RPL10 AKAP6 STAG2 TARS1 ANKRD11 PRUNE2 LMAN1 HLA-B SCAMP2 SUPT6H UBE3C DNAJA2 PHIP FOXJ3 TUT7 KIF3A ANK2 ZBTB47 SULF2 ARHGAP5 HSPA8 KMT2A TIAL1 CDYL CHD8 CCDC66 PRPF19 RTN3 CFL1 VPS13D TCERG1 RBM25 PPP1R9B EIF2AK1 C3 VPS13C BRWD1 IL6ST PALLD UBR5 AKAP1 PAGR1 TRIP12 DST OFD1 BNIP3L ARHGAP21 FBXL5 R3HDM1 RBM17 H1-4 TSHZ1 COPS2 ATRX KTN1 WAPL SUGP2 KIF1B WNK2 ADD3 SMU1 AARS1 AMOTL2 CEP290 NKTR MGAT5 CAPN2 PBX1 TMX4 GUCY1B1 OXSR1 DDN LENG8 MNS1 PNMA8B EIF3A SCLT1 MAP7D1 DTNA NASP KIF5C VPS41 LZIC KIF1A SMARCA2 NCOA1 KAT6B ILF3 CSGALNACT2 CCDC91 ECH1 GGNBP2 NUMA1 SEPTIN8 ZNF33A MAPK8IP2 SYNM PNMA8A RAB14 SZRD1 CHD3 ROCK1 PDE4DIP MEF2D SRRM2 KIZ BPTF HIVEP2 SYT1 USP16 PARP1 PCDHAC1 ZC3H13 IWS1 OSBPL11 CLIP1 COPA ATOSA CCDC181 USP47 BSDC1 PPM1G SLC14A1 EIF5B CCP110 PPM1B STAG3 PRPF3 GRIA2 HYOU1 NSD3 AHCYL1 NAP1L2 CNOT4 CD44 GABARAPL1 SETBP1 HNRNPR PTPRZ1 CACYBP EDF1 CWC27 ITPR1 TRAPPC8 H2AZ1 SMARCA5 WASL ROBO1 APBB1 PTPRF PCM1 ESF1 DICER1 SLU7 CCDC186 CAP1 SYNE1 AHI1 RPN2 ANKRD12 RAB11FIP2 GABBR1 ELL2 VMP1 ZC3H6 DYNC1H1 CHD4 UQCRB HEPACAM ZFP36L1 FGFR1OP2 FH RAB6A CP HYPK IPO5 KCNMA1 TACC1 SMARCC2 KCNB1 STARD7 YLPM1 SLC25A4 KARS1 CD63 REV3L ARCN1 SIRPA ADD1 DDAH1 PCNT ANK3 NIN MED4 GLG1 OGFRL1 ASH1L CENPC H2AC20 NR2C2 NDRG4 HLA-DRB1 CALM1 MDH1 MAP1B CTTN DDX17 MON2 ELP1 TSPYL2 RETREG1 ANXA5 CLASP1 SELENOS CDC40 KIAA0408 PPIL4 WDR33 SUPT16H DRC11 LSM14A APC PLEC METAP2 BLTP2 NAV2 HECTD1 MAN1A2 CTR9 RSF1 PHF3 CNDP2 ZFR LPIN2 HES1 KIAA0232 ERC1 HSPB8 PRRC2C DOCK11 CPEB4 NFE2L1 PDE1C ABR VCP TTYH1 RAPGEF2 ZHX1 DDX21 H3-3B FMR1 RNF214 KATNAL1 ITPRID2 CYTH1 FAM193A UFL1 CERK DKK3 N4BP2L2 BNIP2 DLGAP1 OSBPL8 ACBD6 ZNF117 ATP6V1D SP3 BCAN BLTP1 GABRG1 MBNL2 ANKIB1 DENND5B DONSON MAOB CCDC112 GABRG2 MACF1 MORF4L2 PHC2 ANKRD17 SLC8A1 AKAP11 FAM184A NCKAP1 MAP2 PPFIA1 MSH3 DNAJC2 ARL8B GATM CCDC88A DMTF1 ARID1B SBNO1 TBC1D15 ADAM23 ZFYVE16 GAP43 FXR1

Column: 41380_2019_563_MOESM18_ESM.xlsx-Sheet1-Unnamed_1; 41380_2019_563_MOESM12_ESM.xlsx-AD_AD_Control-gene
Genes (344): UTP4 RALGAPB CDK5RAP3 ZNF510 SLC35G2 SMARCA4 STX16 MAN2A1 CENPC ZBTB47 ST18 RBMX FBXO44 CUL7 IGF2R RPL27A HLA-A PALS1 ARL13B UPF1 USP42 NCAM1 MEGF8 PLAAT4 SLC12A5 AMPD2 RPGRIP1L CNDP1 ABL1 LUC7L3 DNAJC13 ADGRA1 VPS41 LTBP4 ZNF430 PRRC2C RNF181 TCEAL4 RAD50 TNFAIP1 TUSC3 RPL10 SFXN1 TMOD1 MTA3 MGRN1 MAP1S CFLAR NELL1 ABCC1 MORC3 ATAD3B GANAB PIKFYVE GALNT15 ENDOD1 UNC79 PPP2R5D MGAT3 SETD3 RAI1 SLC4A8 AIFM1 SLAIN2 BMI1 TRIP12 H1-3 CHKB APC2 NCOA1 BTBD8 TTYH3 SLC1A3 RPRD2 NDST1 GABRG2 ADNP GPRIN1 CEP170 KIAA0232 USP9X PCCB REEP6 MTUS1 AKAP11 ITM2C MAPKAPK3 FAT3 IL12RB2 AMZ2 SH3GL3 POLR2A CTR9 GABRA1 TOM1 PRRC1 TRAPPC10 MAP3K13 PLEKHM2 RNF112 SGSM1 MCF2L CNDP2 ATRN ADGRV1 SV2B RAB3GAP1 EDC4 MAGED1 PLRG1 ALMS1 TRIM28 JMY NDUFB5 RPE KNOP1 BTBD7 RIMS1 ZNF644 FBRS SBNO1 SATB2 TBC1D15 PRRC2B NGLY1 POLR1D KNDC1 RAB26 ARHGEF7 ITGA6 ARPC2 NFAT5 RYR2 DHX8 SDC4 KALRN JAM3 CABIN1 HLA-DRB5 ZFX USP10 SIRPA UBAP2L ABLIM3 ASAP2 DDX1 HSF4 JKAMP PCDHGA4 FAM135A ZMYM4 AP2M1 TMEM25 LRP12 SCNM1 ECHDC1 AP5M1 NFX1 CHL1 PKP4 PLXNC1 RANBP1 DMXL1 LAP3 LARP7 MFSD6 RUNDC3A HLA-B ANKRD6 TYW1 ELP3 EIF2AK4 NMD3 VPS13D SPG7 POLH CHST12 CALD1 AKAP9 STARD3NL FBXO11 MINK1 SCYL1 LRRCC1 ADGRB1 RBM14 OGT MITD1 NEDD4L DYRK1A RAB10 ACSL4 GRN MAP2K4 PDK2 TENM3 GPR137C EML1 NOL7 CRLF3 MAP3K10 JAK2 MRPS7 TNKS2 UNC80 ANK2 CSTF1 KAZN DCC FBXO34 MAOA CDKL5 CCSER2 CMAS PWWP2A PHF20 PLBD2 HERC3 NALCN ABHD10 BSN SPTBN4 SYNE1 ATP6AP1 SLC71A1 PPP4R4 ATM INTS10 ZNF233 RABGAP1 PHF1 GLRX2 RPS6KL1 CPEB4 PHACTR4 PRMT7 RANBP2 BLTP1 TTR HLA-DRB1 C2CD2L RNF103 AFDN HPS6 BRSK2 DNAJC1 PSMD3 GLIPR2 PRR3 TSN HS6ST3 ST8SIA3 RBM5 ZRANB1 IDI1 SLC4A10 CRELD2 DNAJC10 GINM1 DYNLRB1 UBAP2 MGA PPP2R3C RETREG1 FER CPT1C AKAP13 CAST ZSWIM8 LMTK2 SMAP1 ANO3 CYBB KCNN2 KIFBP CORO2B LRRK2 SPTLC2 BNIP2 FLNB RASL10B RNF213 FHOD3 IBTK SYNM POR FRYL HABP4 DROSHA PCLO TSFM DOP1B DNAJC6 MRPL45 PSMA6 BBX RASGRP1 ACSL3 FNBP1L NF1 TTBK1 CERS6 NECTIN3 SENP5 CAPN2 KIAA1549L CMTR1 YTHDC2 FAM120B IFT122 GAD1 SAMM50 OSTM1 HIF1A SSH1 UTP14C KDM3B TRA2A SETD5 TRAPPC11 RACK1 CHST11 ALDOA NOL4L MMP17 MON2 SON RBM27 KCNJ3 CNTNAP4 WDR43 GFUS CAPN1 PCNT PHF3 PRKCD MDC1 IPO13 ZMIZ1 SCN2A GRIK2 EIF3L CNNM3 CDKN1B

Column: 41380_2019_563_MOESM18_ESM.xlsx-Sheet1-Unnamed_2; 41380_2019_563_MOESM13_ESM.xlsx-AD_and_AD_Control-gene
Genes (1068): UPF1 IFI27 NIPSNAP3A ZNF253 EIF3E ZMPSTE24 DIDO1 ARX CASKIN1 PAPOLA CREB3L2 ZC3H6 SSBP2 MIS18BP1 TULP4 PBLD H3C10 RIPOR1 SSBP4 NAXD UGP2 BDP1 EPHB1 PTPRA C1orf50 SUSD1 FTO TLE3 SENP5 OLFM3 ADGRV1 RABL6 YWHAZ RBM39 ZNF417 SETD2 NBEA AMD1 R3HDM1 ZNF875 POLG2 KLHL18 SPIDR SOBP CCNL1 ETV6 LRP1 CFAP44 ACSM3 ATP9B AP3S1 KCNA3 EWSR1 CHM PMS1 LRRFIP2 UPF3B IGSF3 SEPTIN5 ZNF557 BCL9L RHBDD3 PALS1 ASAP1 DGKI SLC25A26 OSBPL10 GAPDH NBPF11 GIN1 TECPR2 DYM CEP43 UGGT1 FSIP1 RAPGEF5 SLC35G2 KIAA0408 RPAP1 PTK2 MYO10 POLR3C RSRC1 SLC25A16 YTHDC2 NCAPG2 ALDH18A1 CCDC7 PNN RAD54B ATP2B2 TTC39B ZNF493 ZNF814 TAF2 HEPH CLASRP PLGRKT APLP1 CLYBL JAG1 ZNF346 TTLL7 HAGHL SORBS2 KCND2 CHD7 SATB2 RBM45 GUCY1B1 IPO13 TMA16 GDI1 GALNT15 RENBP ZNF471 ABCC9 KANSL1L MED24 KLK7 SMPD4 TBC1D30 TBCEL BTBD6 CLNS1A PDE4DIP ZNF521 CALM3 GPX1 EXOC6B COL19A1 MACO1 FREM2 SRPK1 RIMS1 ALDOC CRLF3 ATXN2 DDX46 USF3 ANKRD12 KHDRBS2 STX10 INO80E B3GNT5 C1orf174 CEP164 TRAM1L1 ALDOA HS3ST2 CLSTN1 EEF1AKMT2 CYB5R2 AGBL4 GOLM2 LIG1 LINGO2 SPRY1 MGA CACNA1C PPP2R5C SLC3A1 USP11 SNX14 ZNG1F GPBP1 KCTD18 TNFRSF10B CDC14B NWD2 AK9 GPATCH2L VRK1 LONRF1 STX6 CALML4 PSEN1 CLOCK MIA2 FXR1 MNMIP1 TFB2M TASOR2 SLC25A51 MIS12 SLC4A5 BRD10 LRRN1 ZNF568 CEP57L1 TMEM97 FLACC1 FOCAD ZNF506 ANKAR SEMA4A MCHR2 SPECC1 ESCO1 RHOT1 KCNT1 ZNF280D TRO SPTBN2 ZNF391 ABCA10 ZNF675 STRBP ANKRD36C CHD9 RPL13 OXCT2 ANKRD18B DHX29 ANO4 CHAF1A METTL6 SORBS1 MDGA1 DDX50 SATB1 EIF5B TNC HSP90AB1 PCYT1A CTSF MTBP PDS5B OSTM1 KBTBD8 BTBD7 CFAP69 DOCK11 LCA5 PCDHGB4 ERC2 ABCA2 CA14 MSRA CDC42BPB CACNA1D APCDD1 ZNF717 RCOR3 NEMF ABCF1 DNHD1 PACS1 PMFBP1 ZNF621 PPFIBP1 HNRNPC STAU1 TFAP4 NUP98 PRRC2A IPMK MOB1B CNOT2 DYNC1H1 SLC45A1 ZHX1 NXT1 WAPL DDX1 EIF4G2 ZNF236 RSAD1 DNAAF4 POLE SASH1 SECISBP2 OAS1 GIGYF2 CRY1 ST8SIA4 NUP54 NTRK2 COQ2 CTNNB1 RPS6KC1 GTPBP8 RPAP2 C4A CC2D1B USP3 AFF1 FAT4 STXBP5L ZKSCAN2 NEIL1 NCEH1 DOCK10 SCYL1 CMYA5 ATP13A3 HOMEZ MTMR7 PREX1 CD63 RBM27 TARBP1 FBXL17 SPTB SELENOI RPS14 ZNF256 ASPH NECAP2 CCDC66 ZNF749 ANKRD36 LAMA5 BRWD1 SLC5A11 TTC8 KRABD4 USP36 TMEM132D CIAPIN1 AARS2 HLA-DRB1 CLK1 CAPN2 ITGA8 MKLN1 PCBP2 KIAA1549 TGFBR2 SNX21 JHY ADGRL3 NRIP1 FAM107A RIOX2 TTC39C BMPR2 HNRNPM MRPL21 USP51 FAM133A ATXN7 EMC2 MAST3 FAM135B FANCL ALPL PSME2 AGTPBP1 ABCA8 ASAP2 ZFHX2 NCAM1 MRPL30 IGDCC4 RELN TARBP2 SMARCC2 ERICH3 ZNF354A ZNF790 PPP1R3E UPK3BL1 HEATR1 ZNF443 ESYT3 RBMXL1 NFX1 SLC2A13 CAMKK2 GRK4 SYT11 SHQ1 CCDC34 POU2F1 DCX CIRBP TTLL11 VMP1 PCNT RPGR GPM6A SLC7A6 MYO9A NFYA PPA2 MTUS1 QSER1 FAM111A ERI1 PPP1R12C C1S ZNF624 RNF13 ABTB1 ZDHHC23 HLA-C RANBP9 HNRNPUL2 DGKB DNAH7 MRPS35 CLGN ETAA1 HSP90AA1 PTPRN TBC1D1 CHMP4A SLC30A9 INTS5 LRP1B CHGA CCT6A SEMA4D CCP110 GUCY1A2 POLA1 PRDM10 ARL13B ANKRD30B MTERF4 NAV3 RTL10 TMEM185A SON AFG1L KCNMA1 RUNDC1 LRFN1 PRRG1 AGAP1 SANBR ARRDC2 MAN1A2 MESD KLHDC10 LRCH3 MCM3 ZFAND5 UBE2V1 COX19 SPAG9 TRAPPC13 MACF1 KCNK12 ITGB8 BPNT1 MAPT CEP85 ZNF772 PIK3C3 GTF2H1 LYST BCL10 PRPF38B TUBB4A RHOBTB3 TRIM69 PLRG1 ZNF880 SH2B3 KCNAB3 RERE OVGP1 SDF4 SIRPA ROS1 ANXA3 GAL3ST3 MYOM1 KNOP1 GPLD1 SYNE2 WDR41 KMT2A GDF11 MEX3C CAP2 SPATA6 CCDC102B SPEF2 TBCA SS18 USO1 SHROOM3 USP6NL ATP5F1C TTC17 DCC HERPUD2 TSPAN4 PRKCB EEF2 CIBAR1 RAD18 TMEM135 MRPL43 MYRIP KDM4C VMAC ZNF852 PPP4R3B THSD7A SEC62 RNF215 TCEAL4 SNCA C3 CHUK FAM227A HIVEP3 MTHFD2L METTL25 HLA-DQB1 CDK8 ERC1 COL21A1 ZNF430 RYBP RALA GALNT2 SDR16C5 KLHL24 RYR2 RABL2A ZNF148 POU3F2 TMEM131 ANKDD1A SPG11 UXS1 SVEP1 TUT7 CNTN5 NIPBL RTN1 MZT2A LNP1 TSC22D2 IL1RAPL1 ZDHHC11 VEZF1 SCLT1 POMGNT1 CRACD HNRNPA2B1 MORN1 ANKS1B RPP38 PDZRN4 INPP5B ANKRD52 SERAC1 BIRC6 GFOD1 PTPN4 MED20 ANAPC4 GNE CFH HLA-A TXLNG CDH7 BAZ1A HS6ST2 RRBP1 JOSD1 PRUNE2 MBP STRN LYVE1 ARCN1 MCM5 POLI NPY5R CALR RAI1 ZNF576 PLIN2 FGF14 ULK4 CSNK1G3 ITGB1BP1 SLC6A8 C2CD3 IFT70A ZMYND11 ARHGAP21 FILIP1L DENND4A KDM7A SCAF8 NWD1 RPL37A ADPGK TAS2R19 RGS7 CASP8AP2 GRIN1 ZC3H8 TLN2 IQSEC2 ETNPPL RNF169 ATXN3 CAPRIN2 SLAIN1 MYO1B RANBP3 ZNF546 GPR19 CFI FBXO41 H3-3B SH3GL3 ZNF527 GCC2 NRDE2 IFIH1 ZMYM4 MAP2 MLLT10 ATP1A2 XPO7 MT-ND1 MAK FKBP3 FIP1L1 SIRPB1 ZMYM6 PKD2 KLC1 RNFT2 DDX19B MPDU1 ATP11B TMEM177 GABRG3 CABP1 PHACTR4 KANSL3 ANK2 NEMP1 MTSS2 ZNF793 SLC37A4 MED18 MEPE HLA-DRB5 ATRNL1 SARM1 ZBTB34 VRK2 ANXA7 OGT SLITRK5 POLR3G NPHP1 ANKRD49 TPR EMP2 EPS15 CLASP2 ARHGEF33 IPO5 ITPKC TIGD6 TAF4 NBPF12 MAGEF1 FNDC3A TTN KLHL13 CACNA1G KIF1B FAM185A BAP1 ZNF532 POMGNT2 TOGARAM1 ATG2A ZNF3 LRRK1 ZZZ3 RNF170 ATG12 LDB2 PITRM1 PPIL2 ZNF804A SCAPER C11orf96 RCBTB2 PCDHB14 CSNK1A1 HTR1A PRPF8 ADAM21 CDIPT PKP4 DNM3 DGKH SLC60A2 MVB12B KHDC1 PLCL1 CYBB EPHB2 PNPLA4 DAZAP1 TDRD7 RPL31 SEC24D TPI1 DENND4B ACTB KLHL26 PPP4R1 HUWE1 GALNT6 GLUD1 NDRG4 CBARP ADNP ZNF212 RPS6KA1 ZNF613 SNX13 NPM1 ZNF439 ARHGEF26 PRDM16 AGAP6 HLA-B TNRC6C ACAD11 WDR70 PLS3 APP UTRN DDX5 ZNF233 NCOR1 RGS12 ZFP2 OMD TMEM147 ENOX2 COBL ADD1 MSH6 TENT4B PKD1 ZNF701 RAB18 PSMD2 HERC2 ME3 PRDM2 TAS2R43 AP3B1 MAGI3 DPY19L2 CTXN2 CCDC18 EML4 PSMD1 BCO2 CKB ZC3H3 APPL1 KCNC4 LTBP1 MCPH1 ZNF264 ZNF263 CPSF1 ABAT ECPAS ZNF609 GSPT2 TRIM38 PTPN21 RFFL TET1 AKAP9 MAST4 MSH3 CLEC2B CUL5 REPS1 FYCO1 ACACA TYW1B SLTM PDCD2 DNAJC11 FBXO7 KMT2E LRRC73 MED16 ARHGAP26 PHLPP1 CRIP2 AIFM1 CCNT2 GPSM2 CEP70 DOCK1 UBN2 LYG1 WDR20 PTOV1 SCAND3 TKFC HERC3 PIEZO2 FAM135A ATR CRBN SPTAN1 BAZ2B ZCCHC7 TMEM165 RPL18 GPRIN1 ZC3H18 RNF220 THAP6 HDAC2 PAIP2 COX11 FERMT2 RNF113A DNAI4 MICALL1 CROCC DHX16 PRKG2 TIA1 PPWD1 LRIG1 ACAD10 SMC6 SPATS2L VAPB ZNF516 SLC24A5 UTP23 CDH20 MUTYH EEF1A1 MCF2L2 TPT1 SERGEF TMEM25 SOD2 SENP6 HOMER1 CCDC191 WNK1 FBF1 AKAP7 ANKIB1 BTBD10 STAB1 ATP2B1 RALGAPA1 L1CAM SERPINA1 THAP12 N4BP2 TAS2R31 ZBTB35 SLC12A2 OSBPL9 PUS7 MYH11 TMEM120B ABCA6 CCNYL1 TIMMDC1 CCDC78 FBXO27 SQSTM1 KCNN2 GNPTAB RGS2 CABYR NTM ARHGAP5 TLE4 CADPS2 DCUN1D4 GRM5 AKAP8 ACSF3 TEP1 CNOT9 MLIP CCNC ZFP37 EIF3G RABL2B KHDRBS1 SAMSN1 TMBIM4 USP33 NCOR2 NRXN1 DCHS1 RICTOR SLC8A1 LEPR SNRPN USF2 APAF1 PCDHA3 ZNF17 RNF10 OLR1 TADA2A SGIP1 HECW1 ARHGAP24 MDM2 ALMS1 MNAT1 CPSF3 UBR5 TASOR PCNX2 LARP1B DGKD RNASEH2B IL1RAP GALNT13 RARS1 SUMF1 PLA2G6 MAN2A1 SBDS RADX CDC37L1 PHF21A PLEKHH1 ABCC10 ADAT1 NPLOC4 UBAC2 COIL SAFB2 CTSK RBM33 SYTL5 TAS2R13 GAS7 FCSK DPAGT1 AKR1C2 ARV1 FARSB ZNF571 PTPN2 PHYKPL ZIC2 CEP83 IL12RB2 DACH1 ASTE1 DPP10 GRB14 IFI6 MIGA1 PRKACB N4BP2L1 TRAF3 EML6 WDR82 ATP1A1 ZNF483 FMN2 PTPRS KDM5A ZKSCAN1 SPECC1L LMBR1 MRPS30 SZRD1 MICAL3 IKBKG DDX21 SLC35E1 MAZ NEK1 MB21D2 UTP20 TAF4B MNS1 AFTPH CLTC ZNF2 P2RX6 LRRC37A3 ASMTL NEDD4 CYB5R4 GLCCI1 CCSER2 DPP6 ABCA5 PALB2 CIC MORF4L1 ISG20L2 PDE4D RLF RNF138 BROX NOP2 SLC22A4 DNM1 SDCCAG8 ICE2 TSLIG1 MAP7D1 POC5 PHIP PCDHB8 CYP3A5 TMPRSS5 BIVM CRB2 FER TMEM187 LCOR SOS1 EIF4G3 RPL14 MYO16 POLB MARK2 UBXN8 DEPDC5 GTF2I ZNF597 USP34 MORC4 GPHN DST HMGB3 NRCAM ATP5F1A ADGRB3 UCHL1 CCDC144A ZNF678 TCTN2 PSD3 METTL3 ZNF235 RSRC2 PRORP CCDC142 USP9X DDX10 NBAS ANKRD36B

Column: 41380_2019_563_MOESM18_ESM.xlsx-Sheet1-Unnamed_4
Genes (1046): DDX11 OR1C1 ABCA7 PAK2 SH3KBP1 PREX1 TBR1 PTPRC UPF2 NEGR1 GNB1L MDGA2 PTGER3 HNRNPH2 RAB39B CEP135 PCDHA6 BCL2 ARID1B MAOB DUSP15 ANKS1B CELF4 MAP2 NEFL TM4SF19 PCDH9 SOX5 HMGN1 SYT1 SLITRK5 VSIG4 GLIS1 CD99L2 PCDH11X CRHR2 FLT1 CD44 NTRK2 ARHGAP15 HTR7 LRRC4 DMPK GRIN1 CNTN4 POLA2 VRK3 VDR MEIS2 NOS1AP UBL7 SUCLG2 LRRC1 ERBB4 CUL3 PDE4B TBL1XR1 TNN KANK1 DYDC1 WNT2 PLXNA4 MTX2 CARD11 RAC1 ACY1 SCN9A RAB11FIP5 CCNG1 FBXO11 CHD7 CSMD1 CUL7 SRGAP3 MAPK3 PCDH15 THAP8 CDH8 NAA15 PLPPR4 PINX1 KATNAL2 LAT SYNCRIP CNTN5 TBC1D31 RORA TRIO NINL KIF21B PHB1 PHF8 NDUFA5 RELN USH2A KLC2 LNPK RIT2 PAX6 ESR1 MCM4 KMO OTUD7A TCF4 GABRG3 INTS6 ZNF292 ERMN TRAF7 SYN1 ARHGAP5 PPP1R3F PGLYRP2 GABRA5 SCN4A CHRM3 OXTR C12orf57 ROBO2 MRTFB AVP TANC2 SETD2 PHIP PCDHA13 SLC7A7 CXCR3 PTK7 TBC1D7 ATP10A GADD45B ATRNL1 JARID2 PPP2R5D UPB1 SLC22A9 VIP AGBL4 DIP2A RHOXF1 ROBO1 KLF16 SNRPN KPTN SCN1A TAF1 SMG6 CCDC88C XIRP1 DUSP22 BST1 TBC1D23 CEP290 NUP133 KCNJ15 ADAMTS18 PCDHA4 TUBGCP5 OPHN1 SLCO1B3 SHOX MNT GIGYF2 TOP3B CAMK2A SMARCC2 TSC1 SDC2 DYRK1A STAG1 PCDHA2 HDAC8 EGR2 IFNG RAD21L1 SEZ6L2 FEZF2 DOLK GABBR2 CASK KCNB1 CNTNAP2 CCNK YWHAE ADNP NRP2 ARHGAP32 NIPA1 DLGAP3 EIF4EBP2 TRAPPC9 ZNF827 DNER MSR1 LILRB2 KIF13B CHST5 PCCA SYNE1 SLC29A4 AGAP1 EEF1A2 FRMPD4 PRICKLE1 MBD6 QRICH1 EP400 PCDHAC2 CACNB2 GDA LRBA UBA6 SOD1 ZNF548 ZNF385B C4B SRRM4 MSN EXOC5 SYT3 BCL11A EPHA6 NEXMIF ATP8A1 NR1D1 SLC6A8 NLGN4Y ST7 TSPAN7 DHX30 BIN1 XPC PDZD4 ESRRB RBMS3 CSNK1D ILF2 MUC12 FABP5 GSN ASXL3 DLGAP1 CYP11B1 GGNBP2 STXBP1 CNKSR2 ACE ADORA3 DIXDC1 MOCOS NRG1 ZNF8 DCTN5 RPS6KA3 ETFB KCNJ10 ADRB2 CDH13 LRPPRC GABRB3 XPO1 KCNQ2 NRXN3 KRT26 SLC4A10 ZBTB16 SLC6A1 CELF6 CTNNA2 LAMA1 PRUNE2 NLGN4X HCFC1 PAFAH1B1 GPC4 SLC25A39 VIL1 CACNA1E ZSWIM6 TM4SF20 NCKAP1 IL1R2 MC4R PRODH MBD1 POT1 GRM5 DPYSL2 SLIT3 PTCHD1 PCDHA1 KCND2 MAOA SSRP1 CDK13 NR2F1 WWOX CNR1 GPR139 CHRNB3 NSD1 COL28A1 SLC35B1 FOLH1 LAMC3 NR1H2 OTX1 ALDH5A1 CADM1 PCDHA11 SMC3 SLC39A11 FAN1 SGSH NAV2 CSNK1E GRID2 TOP1 ZNF407 PLXNB1 RAB43 AVPR1A DCX ATP6V0A2 LZTS2 CTNNA3 DPYD LMX1B KCNT1 ADCY5 TTI2 CHD8 IL1RAPL1 SLC24A2 CLASP1 EIF4E CNTNAP4 HCN1 P2RX4 SLC16A3 DNAH17 APBA2 ZSWIM5 BIRC6 PECR BAIAP2 PRICKLE2 CACNA1G DLG1 YY1 NLGN1 SATB2 ATP1A3 SLC6A3 TECTA WAC IL16 AFF2 PIK3R2 UNC79 GALNT14 AGTR2 P2RX5 FBN1 USP7 KCTD13 MFRP SNAP25 MBOAT7 PDCD1 TRPM1 SETBP1 WDR26 IL6 ALOX5AP APBB1 EML1 FOXP1 AKAP9 PRKD1 FAM135B CAPRIN1 NFIX PCDHAC1 GRM7 FGA TERT KCNQ3 PIK3CG EXOC6B PLCD1 HYDIN NAALADL2 CREBBP SYT17 SLC9A9 DSCAM MBD4 ITGB7 ARHGEF10 ITGB3 BRCA2 ODAD4 CACNA1F CACNA1H RNPS1 NFIA HNRNPU ANXA1 KIT UBR7 CADPS2 SETD1B DCUN1D1 STAT1 SMC1A TET2 ARNT2 ANK2 TRPC6 FGD1 SETD5 PXDN ADA IFNGR1 TRAPPC6B GRM1 DIP2C BCKDK DLX1 EPPK1 PRR12 VASH1 DPP10 FABP3 F13A1 HDC NTRK1 ERG MED13 SCN7A SLC25A12 HERC2 SLC22A3 ICA1 DNMT3A CLN8 CPEB4 KMT2C CYP27A1 UBR5 H2AZ1 DLX6 PRKCB GAS2 TSC2 PRPF39 CACNA1B FAM47A HDAC6 ZNF713 USP9Y TBX1 SLC16A7 NLGN3 LEP KAT6A PTPRB MYO9B CD38 OXT BDNF STXBP5 HLA-A TYR MTF1 NELL1 CBS WDFY3 DDX53 SLC27A4 MUC4 GABRA4 RLIM IL1RAPL2 SCN8A AHI1 DYNC1H1 IQSEC2 CIBAR2 TMLHE HOXA1 PVALB SHANK2 DAB1 EXT1 PCDHGA11 DVL1 AUTS2 GPHN USP45 POMT1 HOMER1 FBXO15 GABRQ CLTCL1 GRID1 LRP2BP CCDC91 RIMS1 EFR3A WNK3 CTNNB1 KDM4B STK39 EXOC6 TAOK2 KCND3 AMPD1 GPR37 ZNF626 KIF5C CDC42BPB SGSM3 CNTNAP3 CYFIP1 HOXB1 PITX1 GRIA1 HDAC3 TPO PTPRT STYK1 DDX3X POU3F2 ELAVL3 KMT2A RPP25 SDK1 KDM5B LRFN2 PAH HTR3A MAPK12 NOS2 SNTG2 RANBP17 DRD2 STX1A DDC PACS2 NCKAP5 WNT1 PSD3 PTPN11 CACNA1A FCRL6 SYN3 CNOT3 DISC1 ARX COP1 MECP2 RAD21 ESR2 AR FMR1 TCF20 SLC22A15 AGAP2 PER2 GATM ABAT SYNGAP1 RAI1 DVL3 FER PNPLA7 ZMYND11 GRID2IP FGFR2 DAGLA TSN SLC7A3 UNC80 DIAPH3 VLDLR DLG4 GRIP1 RHEB ITPR1 SLC35A3 DGKZ MAPK1 TTN C15orf62 GABRA1 GRPR MARK1 OGT SLC9A6 RNF135 TGM3 DAPK1 PCDHA5 ADCY3 HEPACAM GNAS TMEM231 AHDC1 LRFN5 ARHGAP11B UBE3C AZGP1 EPC2 AFF4 EPS8 UBN2 BICDL1 IL17RA EXOC3 CTCF SLC30A5 PCDHA3 BRD4 DAPP1 KATNAL1 CIB2 LRP2 ATP2B2 KIF14 SLC38A10 GRIN2B MED13L JAKMIP1 SYN2 NSMCE3 TLK2 CHD2 NR4A2 ZNF774 DST APP RAB19 NRCAM HECW2 GPR85 FGFBP3 FAT1 ASTN2 ASMT MYO1E BTAF1 THBS1 KCNK7 RASD1 NCOR1 CX3CR1 CHRNA7 GAD1 DPP4 MCPH1 ITGA4 GTF2I SETDB2 DHCR7 DNAH10 ATRX AMBRA1 CACNA2D1 CBLN1 EHMT1 ZNF517 EPHB2 UCN3 HLA-G SRCAP UBE3A NACC1 NFIB PYHIN1 KMT5B FBXO33 PLAUR GPD2 ABCA13 CPT2 DGKK RGS7 ASH1L PTBP2 GABRB1 ZNF462 ZNF18 P4HA2 LZTR1 CNR2 CCT4 TSHZ3 DYDC2 RBM8A MED12 MACROD2 MBD5 WDR93 PAX5 AGMO TERF2 TPH2 SCN2A DEAF1 SCP2 ATP1A1 CACNA1D CHD1 DOCK1 ALG6 SLC25A24 ANKRD11 SLC45A1 ADSL SIK1 MYO5C EIF3G NXPH1 CDH11 MYO16 HDLBP KDM4C PTGS2 GUCY1A2 GOLM2 RBM27 KMT2E FBXO40 MAPK8IP2 SLC25A14 EP300 PER1 ADARB1 RAB2A GIGYF1 AMT ANK3 DRD3 ZC3H4 OR2T10 CNTNAP5 KCNJ2 PCDHA7 NUAK1 KAT2B IMMP2L PHF3 SCFD2 NTNG1 DNAH3 CACNA1I AP1S2 MYO5A NF1 DOCK10 MAGEL2 ABCA10 FABP7 MCM6 SMARCA4 BCAS1 UBE3B RERE CEP41 SASH1 ELOVL2 RPS6KA2 SLC6A4 KDM5C PCDHA9 IL17A ARHGAP24 CNTN3 APH1A RNF38 GLO1 WASF1 CACNA1C GSK3B NLGN2 GAN DLGAP2 SIN3A TDO2 SLC1A1 PCDHA10 PLXNA3 ST8SIA2 SPP2 SLC12A5 CD276 NPAS2 HIVEP3 RASSF5 MYH10 YTHDC2 GRIK4 SEMA5A BRINP1 ARHGEF9 SLC1A2 LIN7B MYO1A ALDH1A3 TBC1D5 GRIK2 CYLC2 OR52M1 SMARCA2 PARD3B ASS1 NUDCD2 MIB1 ZBTB20 KIRREL3 PHRF1 PCDHA8 NCKAP5L BBS4 GRIN2A UTRN TSPOAP1 CDH22 KDM6B GALNT13 EN2 ASPM RPL10 CC2D1A TAF1L INPP1 SLC25A27 TH PPP1R1B THRA CHD3 LRRC7 ARHGAP33 USP15 PLN FRK KCNJ12 SERPINE1 PCDH8 CGNL1 PSMD10 PACS1 ELP4 PRSS38 NRXN2 CDKL5 CMIP HDAC4 CHD5 TRIM33 OPRM1 MET CLSTN3 CHKB PCCB CAMK2B CAPN12 CIC NIPA2 TSPAN17 GABRA3 DMD EBF3 PHF2 PLCB1 CDH9 MCC DNM1L TAF6 UBE2H EMSY GRIK3 TCF7L2 CDH10 ACTN4 FOXP2 NIPBL OFD1 YEATS2 ELAVL2 DOCK8 HTR3C ADK KIAA1586 MEGF10 MYOZ1 DNAJC19 RAPGEF4 SND1 SETDB1 PON1 KCNMA1 MAGED1 RBFOX1 CDKN1B GNA14 ATXN7 CTNND2 BRAF PCDHA12 PRKN CUX2 GPC6 TAFA2 SLC33A1 LEO1 ASAP2 DEPDC5 PDE4A DIPK2A CADM2 GPX1 FHIT CA6 NEO1 DENR HUWE1 HLA-DRB1 MTOR GALNT8 IQGAP3 UNC13A PTEN TBL1X HSD11B1 CIMAP1D SHANK3 DRD1 RB1CC1 DMXL2 PCDH19 ZNF804A CTTNBP2 MEF2C POGZ PPP2R1B SCN5A PRKDC KHDRBS2 SPARCL1 HS3ST5 OR2M4 UPF3B HECTD4 GRM8 DPYSL3 PCDH10 DPP6 MEGF11 NRXN1 REEP3 VPS13B ZWILCH GRIK5 SPAST HLA-B POMGNT1 PATJ SYNJ1 BAZ2B LPL AVPR1B SNX19 NR3C2 PPFIA1 LAMB1 GSTM1 NTRK3 SMAD4 CNGB3 AGO1 CLSTN2 SAMD11 DOCK4 TAF1C TRIP12 TNIP2 SLC7A5 SNX14 MTR ZNF559 CAMK4 CNTN6 MSANTD2 JMJD1C ATG7 HRAS MBD3 HTR2A SBF1 TAFA3 KRR1 CAMTA1 CHMP1A PDE1C MYH4 CECR2 RFX3 TOMM20 SRSF11 FOXG1 GAP43 IRF2BPL CUX1 KDM6A EPHB6 HTR1B GRM4 OCRL NBEA MAL SAE1 SRD5A2 ERBIN SYAP1 NOS1 RIMS3 CACNA2D3 SHANK1 APC TNRC6B PEX7 PSMD12 KHDRBS3 CAMSAP2 SLC30A3 MYT1L GLRA2 PPM1D DLX2 MTHFR ACHE TERB2 ADORA2A
